Gene lists read by software from the paper's tables and supplementary files (Rummagene). Names were converted to human gene symbols, whatever the organism studied; row order is not kept.

Genes (5): CD9 ALB TSG101 CANX CD81
Column: JEX2-1-e56.nxml-TABLE_1-Analyte; JEX2-1-e56.nxml-TABLE_3-Analyte; JEX2-1-e56.nxml-TABLE_4-Unnamed_0; JEX2-1-e56.nxml-TABLE_5-Unnamed_0; JEX2-1-e56.nxml-TABLE_6-Unnamed_0; and 3 more

Paper: PMC11080780
